Paper: PMC6270144
Source: Rummagene, which extracts columns of genes from supplementary tables. Genes are given as human symbols even where the study used another organism, and not in the table's order.

Column: molecules-18-06356.nxml--Microorganism
Caption: S. typhimurium, L. monocytogenes, E. coli, C. albicans and C. perfringens are shown in **Table 2**  The antimicrobial activity of 70% ethanol extracts from I. balsamina L. (4 mg/mL) at different harvest timesSTAVIPBACSATLIMECOCANCLB
Genes (7): CILK1, CLYBL, EMD, NUP214, PDLIM5, SAT1, VIP
